Gene lists read by software from the paper's tables and supplementary files (Rummagene). Names were converted to human gene symbols, whatever the organism studied; row order is not kept.

Genes (213): ABAT ABCC1 ABCG2 ACACA ACHE ACP3 ADIPOQ ADRA1A ADRA1B ADRA1D ADRB1 ADRB2 AHR AHSA1 AKR1B1 AKR1C1 AKR1C3 AKT1 ALOX5 APOB AR ATP5F1D BAD BAX BCL2 BCL2L1 BIRC5 CA2 CALM1 CASP3 CASP8 CASP9 CAV1 CCL2 CCNA2 CCNB1 CCND1 CD40LG CDK2 CDK4 CDKN1A CDKN2A CES1 CHEK1 CHEK2 CHRM1 CHRM2 CHRM3 CHRM4 CHRM5 CHRNA7 CHUK CLDN4 COL3A1 CRP CTSD CXCL10 CXCL11 CXCL2 CXCL8 CYP19A1 CYP1A1 CYP1B1 CYP3A4 DCAF5 DIO1 DPEP1 DPP4 DRD1 DUOX2 E2F1 E2F2 EGFR EIF6 ELK1 ERBB2 ERBB3 ESR1 ESR2 F10 F2 F3 F7 FASN FOS FOSL2 GABRA1 GABRA2 GJC1 GOT1 GRIA2 GSK3B GSR GSTM1 GSTM2 HAS2 HIF1A HK2 HMGCR HMOX1 HSD3B1 HSD3B2 HSF1 HSP90AA1 HSPA5 HSPB1 HTR2A ICAM1 IFNG IGF2 IGFBP3 IKBKB IL10 IL1A IL1B IL2 IL4 IL6 INSR IRF1 KCNH2 KCNMA1 KDR LDLR LTA4H MAOB MAPK1 MAPK10 MAPK14 MAPK3 MAPK8 MGAM MMP1 MMP2 MMP3 MMP9 MPO MT-ND6 MTTP MYC NCF1 NCOA1 NCOA2 NFE2L2 NFKBIA NKX3-1 NOS2 NOS3 NPEPPS NQO1 NR1I2 NR1I3 ODC1 OLR1 OPRD1 OPRM1 PARP1 PCOLCE PDE3A PGR PIK3CG PIM1 PKIA PLAT PLAU PLB1 PON1 PPARA PPARD PPARG PPP3CA PRKACA PRKCA PRKCB PRSS1 PSMD3 PTEN PTGER3 PTGS1 PTGS2 PYGM RAF1 RASA1 RASSF1 RBL1 RELA RUNX1T1 RUNX2 RXRA SCN5A SELE SERPINE1 SIRT1 SLC2A4 SLC6A2 SLC6A3 SLC6A4 SLPI SOAT1 SOAT2 SOD1 SPP1 STAT1 STAT3 TGFB1 THBD TNF TOP1 TOP2A TP53 UGT1A1 VCAM1 XDH
Column: Supplementaryfile1.xlsx-Table_S6-Supplementary_Table_6_Targets_and_genes_related_to_four_herbs_and_ALI_ARDS

Genes (128): ACHE ADCY2 ADRA1A ADRA1B ADRA1D ADRA2A ADRA2B ADRA2C ADRB2 AHSA1 AKT1 APP AR BCL2 BCL2L1 BIRC5 CA2 CALCR CALM1 CASP3 CASP7 CASP9 CCNA2 CCNB1 CCND1 CD40LG CDK2 CDK4 CDKN1A CHEK1 CHRM1 CHRM2 CHRM3 CHRM4 CHRM5 CHRNA2 CHRNA7 CYP1A1 CYP3A4 DPEP1 DPP4 DRD1 DRD2 DRD5 ECE1 EDN1 EDNRA EGFR ERBB2 ESR1 ESR2 F10 F2 FASN FOS GABRA1 GABRA2 GABRA3 GABRA5 GABRA6 GABRE GABRG3 GSK3B HMOX1 HSP90AA1 HTR1A HTR1B HTR2A HTR2C ICAM1 IFNG IL10 IL2 IL4 IL6 INSR ITGB3 KCNH2 KCNMA1 MAPK1 MAPK14 MCL1 MDM2 MET MMP1 MMP2 MMP9 MYC NCOA1 NCOA2 NFKBIA NOS2 NOS3 NPM1 NR1I2 NR3C1 NR3C2 NUF2 OPRD1 OPRM1 PARP4 PCNA PDE3A PGR PIK3CG PIM1 PPARG PRKACA PRSS1 PTGES PTGS1 PTGS2 RBL1 RELA RXRA SCN5A SLC2A4 SLC6A2 SLC6A3 SLC6A4 STAT3 TNF TOP1 TOP2A TP53 TYR XDH XIAP
Column: Supplementaryfile1.xlsx-Table_S6-Unnamed_2

Genes (94): ACHE ADRA1A ADRA1B ADRB2 AHR AHSA1 AKT1 ALOX12 APOD AR BAX BBC3 BCL2 CA2 CACNA2D1 CALM1 CASP3 CASP8 CASP9 CCL2 CCNB1 CCND1 CDK2 CDK7 CDKN1A CHEK1 CHRM1 CHRM3 CHRNA7 CXCL8 CYCS CYP19A1 CYP2C9 DPEP1 DPP4 DRD1 EGLN1 EIF6 ESR1 ESR2 F10 F2 F7 FABP5 FASLG FASN FN1 FOS FOSL1 FOSL2 GABRA1 GSK3B HIF1A HSP90AA1 IGF2 IL6 KCNH2 KCNMA1 KDR MAOB MAPK14 MCL1 MMP1 MMP9 MPO NCOA1 NCOA2 NFATC1 NOS2 NOS3 NOX5 PDE10A PDE3A PIK3CG PKIA PPARD PPARG PRKACA PRKCD PRSS1 PTGER3 PTGS1 PTGS2 PYGM RELA RXRA SCN5A SLC6A3 SLC6A4 TDRD7 TEP1 TNF TOP2A TP53
Column: Supplementaryfile1.xlsx-Table_S6-Unnamed_4

Genes (166): ABCG2 ACACA ACHE ACP3 ADRA1B ADRB2 AHR AHSA1 AKR1B1 AKR1C3 AKT1 ALOX5 AR BAX BCL2 BCL2L1 BIRC5 CALM1 CASP3 CASP8 CASP9 CAV1 CCL2 CCNA2 CCNB1 CCND1 CD40LG CDK2 CDKN1A CDKN2A CHEK1 CHEK2 CHRM1 CHRM2 CHUK CLDN4 COL3A1 CRP CTSD CXCL10 CXCL11 CXCL2 CXCL8 CYP1A1 CYP1B1 CYP3A4 DCAF5 DIO1 DPP4 DUOX2 E2F1 E2F2 EGFR EIF6 ELK1 ERBB2 ERBB3 ESR1 ESR2 F10 F2 F3 F7 FOS GABRA1 GABRA2 GABRA3 GABRA6 GJC1 GRIA2 GSK3B GSTM1 GSTM2 HAS2 HIF1A HK2 HMOX1 HSF1 HSP90AA1 HSPA5 HSPB1 ICAM1 IFNG IGF2 IGFBP3 IKBKB IL10 IL1A IL1B IL2 IL6 INSR IRF1 KCNH2 MAOB MAPK1 MAPK14 MAPK8 MGAM MMP1 MMP2 MMP3 MMP9 MPO MYC NCF1 NCOA1 NCOA2 NFE2L2 NFKBIA NKX3-1 NOS2 NOS3 NPEPPS NQO1 NR1I2 NR1I3 ODC1 OLR1 PARP1 PCOLCE PGR PIK3CG PIM1 PLAT PLAU PON1 PPARA PPARD PPARG PPP3CA PRKACA PRKCA PRKCB PRSS1 PSMD3 PTEN PTGER3 PTGS1 PTGS2 PYGM RAF1 RASA1 RASSF1 RBL1 RELA RUNX1T1 RUNX2 RXRA SCN5A SELE SERPINE1 SLC2A4 SLC6A2 SLPI SOD1 SPP1 STAT1 TGFB1 THBD TNF TOP1 TOP2A TP53 VCAM1 XDH
Column: Supplementaryfile1.xlsx-Table_S6-Unnamed_6

Genes (732): ABCA3 ABCB1 ABCB7 ABCC2 ABL1 ACE ACE2 ACO2 ACTA2 ACTB ADA ADA2 ADAMTS13 ADAR ADIPOQ ADRB2 AFDN AFF1 AGT AGTR1 AICDA AIFM1 AK2 AKT1 AKT2 AKT3 ALAD ALAS2 ALB ALDH2 ALK ALOX5 ANGPT1 ANGPT2 ANKRD26 AP3B1 APC APOA1 APOB APOE APP AR ARG1 ARID1A ASS1 ASXL1 ASXL2 ATM ATP7B ATR ATRX AVP AXIN2 B2M BAP1 BAX BCL10 BCL2 BCL6 BCOR BCORL1 BCR BDNF BIRC3 BLM BMP2 BMP4 BRAF BRCA1 BRCA2 BRD4 BRIP1 BTK BUB1B C3 C4A CALR CARD11 CASP10 CASP3 CASP8 CASR CAT CAV1 CBFB CBL CBLB CBS CCL11 CCL2 CCL3 CCL5 CCND1 CCND2 CCND3 CCR5 CD14 CD19 CD27 CD274 CD34 CD36 CD4 CD40 CD40LG CD46 CD55 CD59 CD79A CD8A CDC42 CDH1 CDK4 CDK6 CDKN1A CDKN1B CDKN1C CDKN2A CDKN2B CEBPA CFH CFI CFTR CHAT CHD1 CHEK2 CIITA COL18A1 COL1A1 COL3A1 COL4A1 COL4A2 COL4A3 COMT COPA CP CPOX CPS1 CPT2 CREB1 CREBBP CRH CRLF2 CRP CSF1R CSF2 CSF2RA CSF3 CSF3R CST3 CTC1 CTCF CTLA4 CTNNB1 CTSC CTSD CUX1 CXCL10 CXCL8 CXCR4 CYBA CYBB CYCS CYP1B1 CYP2C19 CYP2D6 CYP3A4 DCK DDR2 DDX3X DDX41 DEK DGKE DHCR7 DHFR DICER1 DKC1 DMD DNAH8 DNAJC21 DNM2 DNMT1 DNMT3A DNMT3B DNTT DOCK8 DPAGT1 DRD2 DSP DTNBP1 DYNC2H1 EDN1 EFL1 EGF EGFR EIF2AK2 EIF2AK3 EIF2B1 ELANE ELN ENG EP300 EPCAM EPO EPOR ERBB2 ERBB3 ERBB4 ERCC1 ERCC2 ERCC3 ERCC4 ERCC5 ERCC6 ERCC6L2 ESR1 ETV6 EZH2 F2 F3 F5 FADD FANCA FANCB FANCC FANCD2 FANCE FANCF FANCG FANCI FANCL FANCM FAS FASLG FBN1 FBXW7 FCGR2A FCGR3B FECH FGA FGF10 FGF2 FGF7 FGFR1 FGFR2 FGFR3 FIP1L1 FLCN FLNA FLT1 FLT3 FMR1 FN1 FOLR1 FOXF1 FOXO1 FOXP1 FOXP3 FTO FUS G6PC3 G6PD GATA1 GATA2 GATA3 GATA4 GATA6 GBA1 GCDH GFAP GFI1 GHRL GJA1 GLA GLB1 GLI2 GLI3 GLIS2 GNA11 GNAQ GNAS GNB1 GP1BA GPC3 GPSM2 GPT GSN GSTM1 GSTP1 GUSB H3-3A HADHA HAX1 HBB HDAC4 HDAC9 HFE HGF HIF1A HLA-A HLA-B HLA-C HLA-DQB1 HLA-DRB1 HMBS HMGA2 HMGB1 HMGCR HMOX1 HNF1A HNF4A HNRNPK HOXA9 HP HPRT1 HPS1 HPS3 HPS4 HPS5 HPS6 HRAS HSPB1 HSPD1 HSPG2 ICAM1 IDH1 IDH2 IFIH1 IFNA1 IFNB1 IFNG IFNGR1 IFNGR2 IGF1 IGF1R IGF2 IKBKB IKBKG IKZF1 IKZF3 IL10 IL12B IL12RB1 IL13 IL17A IL18 IL1A IL1B IL1R1 IL1RN IL2 IL2RA IL3 IL4 IL5 IL6 IL6R IL6ST IL7 IL7R INPP5E INS INSL6 INSR IRF1 IRF3 IRF4 IRF8 ISG15 ITGA2B ITGA3 ITGAM ITGB2 ITGB3 JAG1 JAGN1 JAK1 JAK2 JAK3 JUN KAT6A KDM1A KDM6A KDR KIT KITLG KLF2 KMT2A KMT2D KRAS LAMA2 LAMA3 LARS1 LBP LBR LCK LCN2 LDLR LEP LIG4 LMNA LMO1 LOX LPIN1 LPL LRRC56 LTA LYZ MAGT1 MALT1 MAOA MAP2K1 MAP2K2 MAPK1 MAPK3 MAPT MB MBL2 MDM2 MECOM MECP2 MED12 MEFV MET MIF MLH1 MLLT1 MLLT10 MLLT3 MMACHC MME MMP1 MMP2 MMP9 MMUT MPL MPO MRTFA MSH2 MSH6 MTHFR MTOR MTR MTRR MUC1 MUSK MYB MYC MYCN MYD88 MYH11 MYLK MYO5A NAGLU NBAS NBN NCF1 NCF2 NCF4 NDUFA13 NEU1 NF1 NF2 NFE2L2 NFKB1 NFKB2 NFKBIA NGF NHEJ1 NHP2 NIPBL NKX2-1 NLRP3 NOD2 NOP10 NOS2 NOS3 NOTCH1 NOTCH2 NOTCH3 NPC1 NPC2 NPM1 NPPA NPPB NR3C1 NRAS NSD1 NTRK1 NTRK2 NTRK3 NUP214 NUP98 OTC PALB2 PARN PARP1 PAX5 PBX1 PCNA PDCD1 PDCD1LG2 PDGFRA PDGFRB PGK1 PGM3 PHF6 PHGDH PIGA PIK3C2A PIK3CA PIK3CB PIK3CD PIK3CG PIK3R1 PKHD1 PLA2G6 PLAT PLCG2 PLG PML PMS2 POLG POMC PPARG PPM1D PPOX PRDM16 PRF1 PRKAR1A PRKDC PRKN PRPF8 PRTN3 PTCH1 PTEN PTGS2 PTK2B PTPN11 PTPRC RAB27A RAC2 RAD21 RAD51 RAD51C RAF1 RAG1 RAG2 RANBP2 RARA RARB RASA1 RB1 RBM8A RBP4 RECQL4 REN RET RHOA RNASE3 ROS1 RPL11 RPL15 RPL26 RPL35A RPL5 RPS10 RPS19 RPS24 RPS26 RPS7 RRAS2 RTEL1 RUNX1 RUNX1T1 RUNX2 RYR1 SAA1 SAMD9 SAMD9L SAMHD1 SARS2 SBDS SCGB1A1 SCN1A SDHA SDHB SELE SELL SELP SEPTIN9 SERPINA1 SERPINC1 SERPINE1 SETBP1 SETD2 SF3B1 SF3B2 SFTPA1 SFTPA2 SFTPB SFTPC SFTPD SH2B3 SH2D1A SHH SIRT1 SLC17A5 SLC25A13 SLC2A1 SLC35C1 SLC37A4 SLC46A1 SLC6A3 SLC6A4 SLC7A7 SLX4 SMAD2 SMAD3 SMAD4 SMARCA2 SMARCA4 SMARCB1 SMC1A SMC3 SMO SMPD1 SOCS1 SOD1 SOD2 SOS1 SOX11 SOX2 SOX9 SPTAN1 SQSTM1 SRC SRP54 SRP72 SRSF2 SST STAG2 STAR STAT1 STAT2 STAT3 STAT5A STAT5B STIL STK11 STXBP2 SUZ12 SYK TAFAZZIN TAL1 TBK1 TBL1XR1 TBX4 TCF3 TCF4 TCIRG1 TCN2 TEK TERT TET2 TF TFG TFRC TG TGFB1 TGFB2 TGFB3 TGFBR1 TGFBR2 THBD THPO TICAM1 TIMP1 TINF2 TKT TLR2 TLR3 TLR4 TLR7 TMPRSS2 TNF TNFAIP3 TNFRSF1A TNNI3 TNNT2 TP53 TP63 TP73 TRAF3 TRMU TSC1 TSC2 TSHR TTN TTR TUG1 TWIST1 TYK2 TYMP U2AF1 UGT1A1 UNC13D UNC93B1 UROD USB1 USP7 VCAM1 VDR VEGFA VHL VPS13B VPS45 VWF WAS WIPF1 WNT5A WRAP53 WT1 WWOX XDH XIAP XPO1 XRCC2 YY1 ZBTB16 ZEB2 ZRSR2
Column: Supplementaryfile1.xlsx-Table_S6-Unnamed_8

Genes (87): ADIPOQ ADRB2 AKT1 ALOX5 APOB AR BAX BCL2 CASP3 CASP8 CAV1 CCL2 CCND1 CD40LG CDK4 CDKN1A CDKN2A CHEK2 COL3A1 CRP CTSD CXCL10 CXCL8 CYP1B1 CYP3A4 EGFR ERBB2 ERBB3 ESR1 F2 F3 GSTM1 HIF1A HMGCR HMOX1 HSPB1 ICAM1 IFNG IGF2 IKBKB IL10 IL1A IL1B IL2 IL4 IL6 INSR IRF1 KDR LDLR MAPK1 MAPK3 MMP1 MMP2 MMP9 MPO MYC NCF1 NFE2L2 NFKBIA NOS2 NOS3 PARP1 PIK3CG PLAT PPARG PTEN PTGS2 RAF1 RASA1 RUNX1T1 RUNX2 SELE SERPINE1 SIRT1 SLC6A3 SLC6A4 SOD1 STAT1 STAT3 TGFB1 THBD TNF TP53 UGT1A1 VCAM1 XDH
Column: Supplementaryfile1.xlsx-Table_S7-Supplementary_Table_7_Shared_genes_of_four_herbs_with_ALI_ARDS

Genes (48): ADRB2 AKT1 APP AR BCL2 CASP3 CCND1 CD40LG CDK4 CDKN1A CYP3A4 DRD2 EDN1 EGFR ERBB2 ESR1 F2 HMOX1 ICAM1 IFNG IL10 IL2 IL4 IL6 INSR ITGB3 MAPK1 MDM2 MET MMP1 MMP2 MMP9 MYC NFKBIA NOS2 NOS3 NPM1 NR3C1 PCNA PIK3CG PPARG PTGS2 SLC6A3 SLC6A4 STAT3 TNF TP53 XDH
Column: Supplementaryfile1.xlsx-Table_S7-Unnamed_2

Genes (32): ADRB2 AKT1 AR BAX BCL2 CASP3 CASP8 CCL2 CCND1 CDKN1A CXCL8 CYCS ESR1 F2 FASLG FN1 HIF1A IGF2 IL6 KDR MMP1 MMP9 MPO NOS2 NOS3 PIK3CG PPARG PTGS2 SLC6A3 SLC6A4 TNF TP53
Column: Supplementaryfile1.xlsx-Table_S7-Unnamed_4

Genes (74): ADRB2 AKT1 ALOX5 AR BAX BCL2 CASP3 CASP8 CAV1 CCL2 CCND1 CD40LG CDKN1A CDKN2A CHEK2 COL3A1 CRP CTSD CXCL10 CXCL8 CYP1B1 CYP3A4 EGFR ERBB2 ERBB3 ESR1 F2 F3 GSTM1 HIF1A HMOX1 HSPB1 ICAM1 IFNG IGF2 IKBKB IL10 IL1A IL1B IL2 IL6 INSR IRF1 MAPK1 MMP1 MMP2 MMP9 MPO MYC NCF1 NFE2L2 NFKBIA NOS2 NOS3 PARP1 PIK3CG PLAT PPARG PTEN PTGS2 RAF1 RASA1 RUNX1T1 RUNX2 SELE SERPINE1 SOD1 STAT1 TGFB1 THBD TNF TP53 VCAM1 XDH
Column: Supplementaryfile1.xlsx-Table_S7-Unnamed_6

Paper: PMC12339560
